Gene lists read by software from the paper's tables and supplementary files (Rummagene). Names were converted to human gene symbols, whatever the organism studied; row order is not kept.

Genes (89): CCL2 TLR8 APCS RPLP0 CD86 MX1 STAT4 IFNAR1 CXCL8 MBL2 CCR4 NOD1 IL2 JAK2 SLC11A1 HLA-E CCL5 IL23A MAPK1 CD14 IL13 IFNGR1 ITGAM TICAM1 TLR1 CCR6 NFKB1 IL6 ACTB TLR3 RIGI B2M IFNB1 NLRP3 CXCR3 IL4 IL18 CD8A C3 TNF TLR5 CD40 CASP1 IL5 NFKBIA IRF3 IL1B CXCL10 IRF7 CD80 IL10 GAPDH CSF2 STAT6 FOXP3 TLR2 TLR6 TLR7 HPRT1 RAG1 IL1A FASLG MYD88 LYZ CCR5 HLA-A RORC NOD2 CD4 IFNA1 ICAM1 STAT1 MAPK8 IL17A CRP TLR4 CCR8 TLR9 MPO IFNG TBX21 GATA3 IL1R1 TYK2 STAT3 CD40LG IRAK1 LY96 TRAF6
Column: Table_2.xlsx-Sheet1-Gene_symbol; Table_1.xlsx-Fold_Regulation-Symbol; Table_3.xlsx-Sheet1-Unnamed_0
Caption: and TLR8 was recorded (p = 0.39, 0.27, 0.34, 0.28, 0.18, 0.34, respectively) ( **Supplementary File 2**)  Click here for additional data file

Genes (10): ICAM1 HLA-A STAT1 TYK2 IRF3 MX1 IFNAR1 B2M RIGI HLA-E
Column: Table_11.xlsx-IFN_correlation-Gene; fimmu-12-741502.nxml--Gene_Protein
Caption: coefficient between transcriptomic and proteomic expression fold change for 10 IFN pathway-related genes ( **Supplementary File 11**)  Click here for additional data file

Genes (34): TLR2 ICAM1 IL18 SLC11A1 CCL2 APCS TLR8 CD4 MYD88 ACTB B2M MAPK8 HPRT1 RIGI CD14 STAT3 LYZ HLA-E RPLP0 CASP1 IRF3 STAT1 MPO IFNAR1 C3 CD40 HLA-A TYK2 MX1 ITGAM MAPK1 STAT6 NFKB1 GAPDH
Column: Table_10.xlsx-Day1_overlap_genes-Genes
Caption: The overlapping genes between the transcriptomic and proteomic datasets were identified and illustrated in **Supplementary File 10**  Click here for additional data file

Genes (33): CD14 APCS HLA-A ITGAM IRF3 NFKB1 CD40 HLA-E CASP1 HPRT1 CD4 MPO TYK2 MX1 RPLP0 ACTB B2M RIGI MAPK1 MAPK8 GAPDH TLR8 C3 STAT3 MYD88 IFNAR1 IL18 STAT6 STAT1 TLR1 LYZ ICAM1 TLR2
Column: Table_10.xlsx-Day3_overlap_genes-Genes
Caption: The overlapping genes between the transcriptomic and proteomic datasets were identified and illustrated in **Supplementary File 10**  Click here for additional data file

Genes (33): TYK2 IFNAR1 RPLP0 STAT6 GAPDH TLR1 ITGAM HLA-A HLA-E MAPK1 HPRT1 C3 LYZ ACTB RIGI MX1 ICAM1 TLR8 APCS B2M CD14 TLR2 MYD88 CD40 STAT1 SLC11A1 IL18 MPO NFKB1 CD4 CASP1 IRF3 STAT3
Column: Table_10.xlsx-Day5_overlap_genes-Genes
Caption: The overlapping genes between the transcriptomic and proteomic datasets were identified and illustrated in **Supplementary File 10**  Click here for additional data file

Genes (1761): PPP6C BCCIP ATOX1 OS9 EIF5B IRF3 IK TMEM126A CARD6 HSP90AA1 ATP6V1F SPTLC1 WDFY4 SPI1 RPS20 AHCTF1 SLC7A7 MILR1 HEBP1 GOLGA2 GSTK1 VAMP5 UBXN6 RPS27L GMPR2 ITPA CHMP2A TTC1 GCLC ISCU CEBPB SLC25A20 DBT NFS1 DHX36 MRPL43 CACYBP PAPSS1 RNASEH2C BAZ1B OSBPL9 LRRC8C GFPT2 SORBS3 ARHGAP30 EIF1AD SEPTIN8 PSMA4 NOP2 M6PR UFD1 BANF1 STAU1 RHEB MACF1 PGM2 RHOU LCP1 EXOSC1 ACTN4 NDUFB8 RCC1 GRSF1 ACSL5 RNF126 NMD3 SH3BP1 BSG MAGOHB EMC7 NUMB CKAP4 GPKOW MRPL21 IPO7 TNPO1 SEPHS2 RBM25 VAV1 RAB1B ME2 CDK5RAP3 GOLGA5 SND1 KIAA0930 GIGYF1 DPYS PPP1R18 SF3B1 PPP3CA DUS2 MYO1C GBP5 SLC39A11 FUBP1 LIMS1 HYPK GSTP1 ARMCX3 PECAM1 PSTPIP1 SERPINA7 POLD1 SMARCC1 POLR2B ALDH9A1 ST3GAL1 RHOG DST VIM APPL1 BAG1 NAPG NAA40 SPATS2L PRRC2C CBX1 G3BP1 TCIRG1 HEBP2 UBE3C POR BMS1 PPP4R3A CCAR2 CAPN7 DNAJC2 LAMTOR1 LRRC47 PSMD7 SLC25A32 TRAPPC13 RNH1 SLC31A1 ATP5MG HEATR5B CIAPIN1 SDCBP PCBP2 PGLS MTX2 RPL36 RARS1 UBE2N PPP4R2 MTERF2 TRRAP SMARCD2 PGM1 KIF3B SMC4 NAP1L4 DDX19A PPWD1 CIAO2B NUP58 GCN1 TMEM33 MGST3 RPS11 SH3BP2 NAA50 FIS1 LRP1 ATP6AP2 VPS36 BZW2 YWHAG CYB5R3 IRGQ EFL1 RPE IDH1 RPS16 LRP1B STMN1 TTR FUBP3 TELO2 RETSAT NDUFA3 MREG FDX1 EIF2B2 CAMK2G IPO4 TPM3 PSMB5 LMNA FEN1 BUD31 DAB2 CLIC1 ATP2C1 RAB27B TXN2 EIPR1 CLCN3 DERA TOMM6 CARS2 YBX1 SNX18 COXFA4L3 IFNAR1 PGK1 FNBP1 PIGU UNC45A PRDX2 HNRNPH1 RNF114 WDR3 FBP2 MYCBP DENND11 RDH11 PSMB3 ERGIC2 EXOC5 SRM EIF4B DEGS1 DHCR24 MECR DDI2 SLX9 BZW1 CHP1 PRRT3 LAS1L POTEJ SMCR8 FCGRT TPM4 GCLM SLC25A24 ACP5 AAK1 TFE3 ADPRH TOR1AIP2 KMO ADSL HSD17B11 LIMA1 NIBAN2 RPS27A NACA ECHDC1 AKR1B1 LILRB5 HSD17B10 IKBIP RPL18 ARFIP1 C1QBP PTPRA PSMB10 TXNDC17 IL1RN DNAJC8 GNA13 RIPK2 CAMK1 GAK VAPB STAMBP AGPAT5 DNAJB12 UPF1 DDX18 SFXN1 KIF1B PARK7 HIGD1A SLC1A4 BABAM1 PFDN4 ATXN10 ARPC4 MCFD2 KCNN4 CIAO3 PXN AGTRAP ERBIN SAMD9 UQCRC1 ARFGAP1 TXNL1 CMAS MARCO USP7 BTF3L4 ACTR1A EVI2B YWHAE MSMO1 ARHGAP1 YLPM1 FIBP EPG5 CHORDC1 CFHR1 UBQLN2 DERL2 MAP4 PYCARD DOCK11 SHMT2 NIT1 HSPA1A HSPBP1 FLII DNAJC5 MCCC2 XRN1 RTN3 BST2 CAT TXNDC5 MANF SRSF3 CCT5 NUP62 DSTN MRE11 CIAO1 COPG1 SPPL2A A2M POLR2E IKBKG EEF1G TXNDC12 TOM1 CCNDBP1 CKB CLIC2 QARS1 RPL3 NUDT19 HBB RPS17 PABPN1 FXN RPL28 ACADVL TMED10 UGDH SCYL2 LSM12 HDGF RSL1D1 RAVER1 EP300 RMC1 CLTB PON1 LBR ACTN1 C5AR1 PAK2 YWHAH EIF2S2 VWA5A SNRPD3 CCDC97 GPSM3 ASPH WDR77 H1-3 SET ANXA2 UBP1 CLCC1 NUDT9 SRP68 MAPK1IP1L PF4 ORMDL2 APCS LPCAT2 GSN RAPGEF1 NTMT1 PCBP1 BPNT1 DDX24 LPP HMGB3 DDRGK1 ERC1 VAV3 DNASE2 UBE2V1 NAA25 PTMA PAFAH1B1 TMEM38B CD209 THOP1 BCAT1 SF3B5 MTPN BAG6 CSNK2A2 CEP170 RAB10 PURA HGS ABR TRAP1 RAB3GAP1 PA2G4 DNM3 ZNF207 PARVB NUP43 NACC1 EIF4H TMPO ALDH16A1 RPS2 IL18 PGM3 ITGB1 TXNRD1 SYNCRIP RPL10 MSH2 DNAJA3 OCIAD1 TP53I3 LETM1 RAB34 NCKAP1L STRN3 UBXN7 CTBP2 GOLPH3 HK1 RPLP1 GOLGA3 UBQLN4 ACP2 CAST MEMO1 LACTB BLVRA EIF4G1 MAGOH GLRX RPL13 ZFC3H1 SIRPA ACAA2 RASA1 SRSF6 TMSB4X AACS OGFR CYB561D2 FLCN FERMT3 RPS12 SPNS1 IGBP1 TMEM214 SLC4A2 PTMS EML3 ABCF2 C1orf162 TBC1D10B PPIB HSDL1 CCNT1 SDSL MAGT1 HINT3 SAE1 RPS5 WAPL CTTN PCYT1A OGDH SACK1G RAB18 YBX3 SNRPD1 CYP2S1 FNTA ZC3H15 MAP3K2 PLEK G6PD FUS HCFC1 TMSB10 RPL10A PTGR2 AHSA1 KIAA2013 DDX39B PELO STK10 UBA5 COPA JPT2 LSM5 ACOT8 HMGB2 MRPL13 SERPINC1 ADA MCM5 CAD PDIA4 RPL38 CKAP5 UNC13D CAPRIN1 PFKP GEMIN5 PTGS1 MRPL9 OSBPL11 NIBAN1 FABP5 TIMP1 EXOSC4 POLR2A SEC22B ANPEP SAFB2 ANXA5 BASP1 CUL4B CCT4 OSTM1 CD59 RALB RPLP2 HP1BP3 PPP2R1B IQGAP1 KDM3B PLXNA1 TXLNA UBA3 NDUFA13 IDH3A TSC22D2 GDI1 CNPY4 RNF113A EEF2 AMPD2 PRDX5 DENND1B MTCH1 DDX6 SNRPD2 ATP5ME GGA1 SLC43A2 LNPK PSPC1 TOP1 PSMD13 AFM RPS4X ENO1 SDF4 SGTA HK2 FASTKD4 MYH15 ZNF638 PPAN CAPZA2 EXOSC8 NUP188 ADAM17 SETD1A CD109 SNAP29 MRPL12 UBL4A ZMAT2 ALDH3A2 H1-2 NQO1 TOE1 BIRC6 GAPVD1 SRRM1 NCBP1 SARS2 SRPRB KEAP1 RPS13 HACD3 KYNU MTMR3 EIF2AK4 MOB2 SLFN11 CYP1B1 SYNJ2BP CPNE2 RPL5 PRPS2 MACROH2A1 DNAAF5 VPS4B MCM7 CISD1 FKBP4 SEC61G COPZ1 BCAS2 CYBA BICD2 CHMP4B RPL7L1 HMGCS1 CBFB CCDC124 EPB41L3 CSF1R ABHD14B PPM1A DDX39A FSCN1 DRG1 TXN COASY NAF1 DTX2 PSMD12 PGRMC2 LRPAP1 RABGEF1 NOMO3 UBR2 MOB3A SEC11A CC2D1B DEF6 INF2 NUMA1 DPH2 RPL35 PDXP CLIC4 MRPL4 PFDN1 SMAD9 UPP1 SQLE PRKCSH MAP2K1 PMM2 PSMD11 PRPF4 RPS15 PCBD1 ARHGDIA FTSJ3 MMP14 PSMC5 CMPK1 SEC62 FASN PPFIA1 TWF2 NSFL1C FYTTD1 RPLP0 GALNT1 DPYSL2 BCLAF1 GTF2E1 LDHB SH3PXD2B GSDME LOC102724971 GPRIN3 CBX3 SRSF5 RHBDF2 PAPSS2 POLR2C TLR2 COIL L3HYPDH LAMTOR4 FAR1 RPS9 NPC2 ASAP1 DENND3 CD48 HNRNPM OVCA2 YWHAZ PSMA1 ENOSF1 DNTTIP2 EXOC1 TLN1 MAPRE3 CD2BP2 GIGYF2 RPS25 TOR1AIP1 FAM114A2 C3AR1 SCAMP3 TAOK1 SEPTIN7 IMPDH1 QDPR RPL17 RER1 EIF5A RAB7B LIMD1 NANS ARFGEF1 SCYL1 HNMT NSMAF HADH SF3B3 NIFK CPT2 NEK6 TUT7 CAPG RBM39 API5 TMEM120A PRRC2A ACSF3 EFTUD2 FADD EIF1B WBP2 MYH14 ACTB CDKN2AIP RPS15A PSMD4 RPS3 MAPK1 SQSTM1 GRWD1 USO1 ZMPSTE24 PDCD5 PABPC4L ITSN1 LRRFIP1 PPP2R5E NQO2 RNMT MYH9 GPHRA SEC23A GLRX3 SLC4A7 HDDC3 NOL8 FRMD8 BYSL CHMP7 RAB4B DNAJA2 GRPEL1 HCLS1 SDF2 MTSS1 RCL1 SLC15A3 JCHAIN AARS1 NCOA5 COG4 RPS28 EMILIN2 UFL1 UTP15 SLC1A3 SETD3 UBE2M SMS PGAM1 HMOX1 GTF2F1 SLC7A5 S100A10 SLC9A9 MIS12 ATP2B1 RPL23 SSBP1 ANAPC7 AGO2 FARSA UROD CHTOP EIF5 ALDOA ECH1 PTGR1 CFB DHRS7 PTPN1 RTN4 STARD3NL FDPS SARS1 TIMM50 TAOK3 PAIP2 RBMS1 FADS2 WIPI1 TMEM87B PRXL2A ARHGEF33 PPP1R14B MCOLN1 CUX1 SEC63 TPD52L2 GBE1 MAPRE2 EEF1A1 ERO1A TMX1 TMED8 ATP6V1E1 IAH1 IST1 AKAP11 TIGAR ZFYVE26 GIMAP1 RNPS1 AP3D1 STRAP TPP2 ACOX1 USP48 CDK5RAP2 TBL1XR1 CSNK2A1 EMC8 VCP MRPS23 PACS1 EBNA1BP2 ABRACL NPLOC4 NUCLEOLIN FAM107B KGD4 KDM5B CANX USP9X AP1B1 XPO1 MGST2 NBN RFK CD276 LAPTM5 KPNB1 LGALS1 LSS SLC3A2 NUP98 RAB21 LRRC59 CAPNS1 DYNC1LI2 PRPF8 CLASP2 TGM2 TXNDC9 GALK1 ARPC5 PPP3CB DNAJC3 TGFBI GNG2 RALY GLRX5 TNIP2 G3BP2 EOGT HOOK3 TTC4 PSMD1 PPM1F PTBP3 SLC5A3 MTMR14 PRPF31 MRPL35 SHTN1 TBC1D22A GBF1 PPIF SYCP3 CNDP2 CLPP ZEB2 EEF1E1 EDC4 YARS2 APOC3 TMA16 SELENOH ACOT2 SSR3 TOP2B PSMD3 NCF2 SORD ACTR1B LSM14B RAB25 RPS19 PTRHD1 STX3 TOMM40 SRRM2 NOC4L ACAP2 MAPK13 RAN VPS37B DYNC1LI1 MRTO4 MAP4K3 SEC24B CDC50A GATD1 COX6C TNFAIP2 NAE1 RALA VAC14 RIPK1 FGD5 MRPL16 FSTL1 SELENOF UFM1 FANCM RPS6 COMMD3 COPS7A DEK HSP90B1 MRPS7 CHMP6 SLC44A1 ANXA1 UTP6 PI4K2A RPL21 WDR55 PIGS TYROBP CELF2 SLC12A7 MARCKS SOAT1 CASP6 HNRNPA0 RPL9 LAMP1 DOCK7 UBTF ATP6V1H SRC RBM5 ATP5PF SBDS HEXIM1 CCT3 UBXN1 HACL2 TKFC GRK6 PLIN2 RRAGC CLTA MOB4 APOBR ARHGEF1 ADRM1 LBP LRCH3 EIF3J STK3 ATP1A1 KCMF1 BROX CAP1 DENR UGGT1 CD82 TIMM44 PRPS1 RNF13 ATP13A3 SRSF2 RTN1 CHMP1A PSMD10 RTF2 CLPTM1 IRF2BPL COPG2 TSC2 SLIRP RBM4 HSP90AB1 TALDO1 BID CYP51A1 PKLR ZPR1 GLUD1 LACC1 KCNH8 CUL2 RAP1B AFTPH SON POFUT1 GMPS TNC SMARCC2 BTF3 MRPL37 SLCO2B1 UAP1L1 NDUFAF3 PDCD10 GNAI2 NARS2 ATP13A1 ATP2A3 IMP3 RANBP9 CALCOCO2 MRPS31 NOL11 TNFAIP8 CS LIG4 SMG9 RBM28 TAB1 TBK1 PDLIM7 GTF3C3 SIPA1 ITPR1 WDFY3 LILRB4 SF3B2 FN1 SCAMP1 PSEN1 GARS1 EIF2S3 SLC25A3 IMMT TOLLIP RPL18A ALDH1B1 TMEM179B PTRH2 HAGH TRAPPC11 TNS1 PFKFB3 ZYX APBB1IP DHX9 GSTT1 DUSP23 KPNA4 DCTN3 THUMPD1 PLRG1 EXOSC7 FAH ACTG1 DHODH SPR PTPN12 KRT73 CHCHD4 PUDP ITPRIP MAPK8 TPT1 NLRC4 C2 BLOC1S2 SNX17 WDR37 NDUFB4 NT5DC1 PABPC1 COX17 RRP15 AP2A1 ACOT13 MRPL39 COTL1 SPP1 SLC35A2 ABCF3 P2RX4 DLST ZNRD2 PLAUR DNAJC11 PLD3 MIX23 MRPL40 KRT85 NDUFA5 ARFGEF2 NAP1L1 ATL3 ACSL1 MECOM RNASEH2B UBE2K COPS8 ARSA BLOC1S1 MTHFD2 SMNDC1 ELOB LPL ARHGEF2 MNS1 DR1 GOLT1B EHBP1L1 AHR GTF3C5 UBE2Z CPT1A DDX42 CPNE3 MRPL15 NOP14 HSD17B12 GSTO1 RANBP3 MVD ATRN MAP7D1 SEC13 TMED9 TST EIF4A1 LEMD2 YARS1 PDAP1 CYB5B EXOC7 SHC1 CYFIP1 SNX30 SEC24C CPSF1 CASP9 SERBP1 NPTN NR2E1 CDK2 EXOC8 IPO5 HNRNPC PDXDC1 RPL11 TMBIM1 HSPB1 STRN4 ST13 NAA15 RING1 CYP20A1 RAD23B GBA1 SPCS2 PIN4 SPATA31A6 MMP9 ALDH7A1 FAHD1 LDLR ADISSP PPIA NHP2 FNDC3B PITHD1 PUS1 DYNLL1 TNIK CD63 EPS15L1 PSMG1 FKBP15 RPL27 PARP1 BCKDK CLMN SEC24D EWSR1 ZDHHC20 HADHB PLEKHO2 CLN5 RRS1 MRRF EPHX1 PYM1 TMEM43 EXOSC9 LUC7L3 PPIP5K2 ATP6V0C SAFB VAMP3 IDH3B SNRNP40 ATG4B CLC CDC42 MYL12B RANBP1 ILF2 SH3GLB2 EIF3CL ARMC10 SURF4 CSTB CRABP2 TAGLN2 PSAT1 AVEN RCN2 GIT2 PNN SERPINA1 MTREX SH3BGRL SLC2A6 RPP30 WIPF1 CCDC183 TM9SF1 MARCHF5 C9orf78 ACO2 PDHA1 RAB4A NUBP2 PAICS ADI1 SLC1A5 MSR1 ROCK1 NAAA DENND4C TNS3 TBCA ARPP19 NOP56 ACO1 CAMK2D TIA1 ALG5 PPA1 UBA2 SRRT DCTPP1 PFDN2 ADGRE2 HSBP1 CDC37 ARAP1 KHDRBS1 DDX46 SERPINB2 SYPL1 HNRNPL LPXN PTPN6 PILRA TTC28 MAPKAPK3 SAAL1 RPL22 CPVL PPM1G NOP58 THBD GALNT6 CFI ZC3H4 UBE4B SLC38A9 NUDC ALDOC CCR1 RAB2A HK3 MRPL41 FABP4 GAS7 GGCT NPM3 ARIH1 RBBP4 EEF1D GFM1 CDC123 CPSF7 SGPL1 AIFM2 PSMC1 RSU1 NME3 RAB13 HIBCH DNPEP LPCAT1 ATP1B3 MZT1 OTUD6B HM13 SMARCA2 PITPNA NUCB1 DCTN5 NADSYN1 PLXNB2 TTC27 PDLIM5 CERT1 PYCR3 SELPLG HAT1 ADSS2 NUP50 PPP6R3 ALCAM TRIP6 NGDN CFL1 AP5B1 RAB6A YIPF3 PTPN11 CSTF2 APIP SERPINB8 SEPTIN10 MGST1 CCAR1 ADAM9 LNPEP PCCA NUP160 LGMN APOD GOLGA4 PDK1 TMEM165 ATP5F1A RELB ISY1 HNRNPD GON7 PCYOX1 YWHAB HBA1 RBBP7 QKI MRPL49 TBCK RPS21 PHKG2 GALE APOE MESD FGL2 ENG SRA1 ANO10 TOMM22 CLTC H3-4 DNAJB11 IKBKB HSPD1 SNX3 STEAP3 SFT2D3 FKBP2 MAP2K4 STIM1 NHERF1 VMA21 PALM2AKAP2 NECTIN2 UBQLN1 TXNL4B RPL7A FKBP1A RASSF5 LARS1 EDF1 GDE1 TBCC ZNF326 NUCB2 ABCD1 NINJ1 CD84 NAA10 MAOA THRAP3 LSP1 STIP1 ARHGDIB CDV3 CHM PPP1R9B MRPS22 NDUFA12 REEP5 RBM17 EPN1 CD300A RRBP1 GABPA LASP1 ROCK2 ELOVL1 HSDL2 SYNE3 UBE2G1 MCTS1 GAPDH GGPS1 BCAT2 MANBA NFKBIE FKBP5 GSR LSM7 NAXD MTHFR UTP20 MRAS MRPS17 ERLIN1 STAM OSBP RENBP CCT6A TMEM50A CYP27A1 TUBB4B DDX3X CD99 DUSP12 MSN IPO13 RAB12 GNAS TOMM34 TRAPPC4 ANKHD1 MRPL11 CCDC88A PRMT5 ZGPAT VPS8 SNX9 MIA2 MRPS34 EHD1 ITPK1 C3orf38 PRDX1 BTK RRP12 ARFGAP3 RAB1A ACOX3 BCL2L13 CTDP1 TMEM205 APEX1 ARCN1 DDB2 DCAF1 NDUFS2 CALR RAB43 COX5A F8A1 ZFYVE16 PC COPB1 GPI CDK5 UCHL1 ZNF671 CXCL5 PPP1R7 EIF3A AIMP1 SNRPA1 H2BC1 SLC30A7 GIT1 SKP1 ZFR COLGALT1 FADS1 CDS2 CSDE1 AQR AMFR RPL35A DCTD UFC1 XPO5 RABGGTB CUL5 DCTN4 NDUFAF2 HNRNPH2 SRXN1 SH3GLB1 GNA12 PTK2B TMX2 CLEC5A PSAP SRSF7 ERH HERC4 COG7 MPC2 MLEC TP53BP1 BIN1 COPS6 ITGA5 GPC4 CD36 NCSTN LZIC CDC27 ARHGAP10 FCGR3A CYB5A RPSA PIK3AP1 CD44 SEC24A RAD50 PREP P4HB RUVBL1 GTF2B PDCL3 FTH1 RAB11FIP1 DAP3 DDX19B PSMB6 GOSR1 HYOU1 PRMT1 CTR9 PLPP3 UBXN4 TTYH3 ACIN1 EIF3D RPL8 LARP4 TARBP2 STX12 CAPN2 NDUFA8 DOK2 IWS1 LXN NUDT21 MYO5A COBL ADD3 ACTBL2 SF3A2 SGK3 GSS IMPA1 SUN1 CD274 CDC5L SEC61B RPL23A EIF1 GSK3A PIR SGSH RPL30 KPNA2 EIF4G2 LARP4B EPB41L2 CLCN7 RPL7 TUBGCP2 NSUN2 STAT6 ITGAV PPP6R2 COG3 SHOC2 RPL15 CHCHD3 PDCD6IP FAM162A TRMT10C DCTN2 HNRNPA1 AK4 MAPRE1 PGD PSME3IP1 LONP1 RNF31 APOC1 ECPAS CRYBG3 DHCR7 HMOX2 ATP2A2 AKAP10 NARS1 MTAP SSR1 TIMM13 HNRNPF SF1 GLIPR1 ANO6 RNASE3 IREB2 MYO1F COG5 TRMT1 GPN1 COPB2 TRAF1 TMOD3 VPS26A SF3A1 UNC93B1 LAMTOR5 TUFM SDF2L1 UBE2V2 MFAP1 RANGAP1 MYBBP1A HMGA1 PSMD14 PPP1R21 MECP2 CDK1 HIP1 ARRB1 NRP2 NAT10 RABL3 REL RIC8A UBE2D3 PCMT1 RPL19 PLXNC1 PQBP1 CEP57 NDUFB11 PSMC3 KRT16 BUB3 RPL37A PLIN3 PSMC2 DIPK2A PABPC4 MDH1 CIAO2A CHAMP1 TSC22D1 VTA1 TPI1 COX5B PSMC4 ARHGAP26 VARS1 ZC3H7A SPEN PKM PAFAH1B2 SULT1A3 B3GAT3 RPL4 SLC38A2 GTF2H2 KTN1 SLC8A1 NOB1 CUL4A SEPTIN6 THTPA EIF4E PUF60 LSM14A ZMIZ2 PSMB7 YTHDF3 SPAG9 H2AZ1
Column: Table_6.xlsx-SARS-CoV-2_D1_vs_Mock_D1-Gene_names
Caption: change ≥ 2, on days 1, 3, and 5, respectively, after viral challenge ( **Supplementary File 6**)  Click here for additional data file

Genes (1347): ACAA2 LILRB4 VAV3 MAPK8 ADAM8 TARS1 ANXA10 COTL1 BOP1 CD276 STOML2 FEN1 OCIAD1 SMC2 ACAP2 HM13 KLC1 FAM107B ZFC3H1 MRPS18B AP4S1 COX5A PGK1 MIOS DDX39B MYL12B ACTB IPO4 RIPOR1 GRPEL1 SYNE2 RALB DNAJC5 SRPRB PRKCD COG1 HSDL2 UFM1 EIF4H VPS26C REXO2 FTSJ3 CNPY4 TOM1 CNPY3 CDK1 MFN2 CARD6 TRIM21 ABCD1 FBXO7 UTP14A RPL23A ACTA1 ATP5MG MFAP1 GOLGA3 NOL6 QPCTL PTBP3 IWS1 UQCC5 SLC30A7 CFAP54 SMC4 SCRIB TSC2 DEK GIMAP7 NOB1 VPS11 CHCHD4 WDR81 SNX4 SRGN SEPTIN8 AOAH EHBP1L1 FBP1 ORM1 AAK1 PTTG1IP ASAP1 CNN2 ARHGDIA COG3 P4HB TEX14 MOV10 ACOT9 RPL31 GUSB SLC38A9 RPS27L SDR39U1 CCDC124 PID1 THBD H1-5 PPID LRG1 DNAJA3 CPN2 QDPR MYDGF MICU2 EXOSC9 SIDT2 NSFL1C PRDX2 PGD LSM4 PPP1R21 CALR BLOC1S2 APLP2 ATAD3A SARNP SF3A1 ACTR1B EPS15L1 LSM3 UBXN7 BRCC3 EIF4E PLIN2 EIF2A LSG1 LRRC40 CLIC4 HIGD1A ISOC2 DSP DDX24 CAMLG NME3 NOP2 SLC44A1 SPTBN1 GTPBP1 MYO18A DOP1A NCAPG SSBP1 SPATA13 MRPL19 PAPSS1 RAN SERPING1 PSMC2 MTCH1 IGLL5 ANXA2 SUMO3 AGA TRAPPC13 RHBDF2 PPWD1 DYNLT3 TBC1D2 HNRNPH1 NDUFAF2 PPP1R18 A2M RAB4B HNMT SSB SON OSBPL11 CARHSP1 HADH DDI2 PPAT CDS2 LNPK G6PD PIK3AP1 SF3A2 PTCD3 VWA8 MANF LARS1 NCF2 IPO5 CAT CPSF7 PITPNA YBX3 TMSB10 CTTNBP2NL RAB9A CSNK2A1 NT5DC1 EPPK1 DNAL1 CBL OAS1 IRF2BP2 CARS2 FUCA2 UTP15 SAMD9 DDX20 WASHC2A HAT1 RPL19 GOLIM4 HIBCH MCCC1 APOE TRO THOC1 ERCC2 ALDH16A1 ROMO1 MCMBP OXA1L TMSB4X CEP55 EIF3H NAP1L1 DDX19B HNRNPL KRT73 LDHC MROH1 CIAO2B NELFA SERPINA7 THOC3 RPS9 SMAD4 CLIC1 COG8 ITPK1 NPM1 EIF2B2 TNC PDIA6 APOA1 AZGP1 PLRG1 MRAS MGST3 EIF2D TRADD CIAPIN1 ADSL JPT2 IRF2BPL CYB5A ANXA5 CRLF3 ARCN1 ASPSCR1 KIF1B CD2BP2 CBX1 COBL UBXN6 TSNAX MRRF JCHAIN CHM ALB HSD17B10 ATOX1 MMP9 SMU1 FIS1 PTGS1 IQGAP1 ANLN CTPS1 IDI1 LILRB5 AIMP1 SETD7 GPRIN3 ARL15 PRDX4 SPECC1 CLIC2 MILR1 ARHGAP4 ATP2B1 DGKZ UBA2 PLPBP TMEM258 KIAA0319L MOB2 NAXE GNAI2 SPINT1 ADGRE2 ACTR3 NDUFB4 IAH1 SERPINC1 HMGB2 MRPS30 FTO PSMD12 LIG4 GPR137B IDH3G CYTH1 KRT31 BRIX1 ARFGEF1 PHF5A SRC PABPN1 PSMB8 AHSG FOXRED1 PTRH2 PRRC2A SPG21 ADAM9 CIAO2A MGST1 STIP1 PLEK2 CTCF FCGRT PCCA PGLYRP2 RASSF2 ARFGEF2 COG6 USP25 ZNF207 SLC25A24 ARMH3 NMD3 CKAP5 SERPINF1 TBCB IFIT3 UFD1 SKIC8 UCHL1 UBN2 APOBR DAP PITPNC1 SQSTM1 ACADVL POLR2A H1-2 ZNF326 RBMS1 UBE2G2 IL1RN DYNC1I2 ATXN10 TCEA1 MZT2B NGLY1 SDCBP TPM4 VPS45 TRMT112 ITPR1 LUC7L3 PSAP KGD4 ACTBL2 CXCL5 ZNRD2 NES TRMT1L NDUFB11 MMUT PHB1 AHCTF1 PSMD10 CHP1 TNPO1 PAPSS2 FKBP1A NCF1 TEX264 TMBIM1 PSMC4 NMNAT1 GLUD1 MRPL21 USP16 EXOSC3 C6 DIAPH2 DHCR24 PGLS SPAG9 GATAD2A ANO6 ALDH9A1 MAOA HIBADH LSM12 ATP2C1 TET2 GGA1 CAP1 DBT PLK1 KTN1 APMAP BASP1 RPL36 NFKB1 NUP50 ARHGEF1 ZC3HAV1 MYCBP SLC4A3 SDF2 PPM1G LSP1 SH3GLB1 MYO1B PTPN11 MTCH2 JPT1 NGDN PZP RAB32 PTGR1 ZYX PCBP1 DEF6 AKAP8L NAE1 SCYL1 DCTPP1 SH3KBP1 ZMYM3 PLCB3 PUF60 MRPL50 IGF2BP2 POTEJ CALU CDC50A CD99 SNW1 LEMD2 TBC1D2B FLOT1 DDAH2 WASHC4 ORC3 MAPKAPK3 TSLIG3B SUPT6H MRPL37 NSUN2 ARAP1 TXNDC12 HSPD1 TRAPPC12 ENPP3 SIGLEC9 TMED9 CIAO1 SLC30A1 SUCLG1 NOP58 MLST8 FAM120A HEBP2 NF2 EFHD2 GNG2 MSRA SERPINA6 GRIPAP1 PECAM1 VPS25 ALCAM PDIA4 WBP2 WIPI1 RPS17 NUCKS1 SBF1 SEC23A ATP6V1H RPS16 TMEM165 BLVRA ABCB7 PFKFB3 PRMT5 PSMC1 FKBP4 XTBD1 NUMB SF3B2 SPTLC1 BIN2 MCM5 ABCF2 CRK SPG11 DAB2 MRPS16 RIDA A1BG POLR2D CYP27A1 TMEM205 SLC46A1 SEPTIN10 RPL38 SLC29A3 LIMD1 DCTN4 PSMD9 RARS1 MIX23 MRPS11 POP1 REL SEPTIN6 OTULIN ACSF3 HOOK3 POLR2H EEF2K MAP2K2 SRSF2 NFATC2IP GTF3C1 RMC1 DDB2 ERGIC3 CYBA RAB25 JPH3 FGD4 CFDP1 AKR1B1 EXOSC10 TIGAR GATM SELENOF CPNE2 MSR1 EXOC7 RFC4 POLE3 MAP2K1 TIMM50 PPA1 ELP4 PSPC1 FCER1G VKORC1 ACTN4 RPL10 SPC24 TPP2 LXN LRRC59 SGTB SEC24C GTF2H2 MAGED2 PSTPIP1 SPAST CEP170 MVD MYD88 ERGIC2 LPP OTUD6B COPS7A GTF2H4 BCCIP PRPF31 RRM2 ELOVL5 PTRHD1 WBP11 CSDE1 VRK1 PAK2 SEPTIN11 ATP1A3 RRM2B PPP2R1A NAA50 MKI67 FADD ACTG1 F11R COPS7B ELOB CLPP TWF2 APCS BTF3L4 HEBP1 HECTD3 THRAP3 CIAO3 SOAT1 IKBKB ADI1 BZW1 NADSYN1 CDC123 NFKBIE RCSD1 POLR2E VCP EMC4 FLNB RIOK2 CAST CCNT1 TIMM22 CAND1 U2SURP FABP4 SORD BSG AK3 NDRG1 GSTO1 PKM CFH SPAG7 UGDH FLNA DCAF7 TCOF1 SNRNP200 HSP90AA1 SPI1 COQ5 RPS5 TOP1 PPP3R1 CLTA PRKACB ASL PDHA1 DNAJC7 ITPA FAM162A HMGA1 LAMTOR4 CALM1 NDUFV2 TRABD TKFC HNRNPR NIPBL AQR H3-3A SRI TMEM109 KNG1 MTOR SIN3A APIP NCBP1 LILRB1 ALG5 PRKACA CHURC1 HTATSF1 PMM2 KRT86 CSTF1 ARFGAP2 TXNL4A RBM4 EXOSC1 SELENOH CELF2 PPP1R14B HDGF NDUFS8 CYP2S1 HNRNPH2 ST13 COPZ1 RPS15 GON7 PBX3 EIF5 SIGLEC7 NANS FHOD1 ACSS1 NQO2 MYO1F ACBD5 SLC16A1 MTA2 BCAT2 UBXN4 PSMA4 THOP1 REEP5 BNIP1 GGA3 SKIC3 HADHA SUCLA2 FABP5 FHL3 SH3BP1 HK1 GBP4 PTGR2 HP1BP3 INF2 UQCRH GCHFR PSME3IP1 ITGB5 SCIMP ITGAV EIF2S3 KHDRBS1 EXOC8 BCAS2 PTMS MRPS6 TPCN1 BCL2L13 ATXN2L F13B RPL17 PPP6R2 ELOVL1 H2BC1 TOMM34 P3H1 IRF3 LAIR1 KDM3B IMMT WIPF1 RPS3 DENR PFKP DDX19A TRAPPC4 SYNCRIP PDXP TGM2 RPL35A NFKB2 NHERF1 GNL3 NUDT1 IPO11 MAPK1IP1L CBR3 TBC1D15 QTRT1 BTAF1 TMEM87B POLR2B ATP6V1G1 PPP2CA MCM4 ATP13A1 BABAM1 TRPM1 ABRACL COX17 MPI BORCS6 DOCK7 NUDCD2 SLAIN2 QKI PLSCR1 RAPGEF1 LACC1 USP5 RANBP3 MAN2C1 GOLGA7 SIL1 MYOF NUSAP1 C5AR1 ZZEF1 SUB1 PRX WASHC3 SMARCA2 RNF25 KRT32 MAGOHB CMPK1 GRAMD4 TM9SF4 TXN NOP14 PKN1 PCM1 BICD2 CD36 PEX19 FASN ARPP19 CS TSLIG3A CARS1 IFI35 ERLEC1 LRPAP1 KIF3B NCOR1 FAM114A2 NUP107 LOC102724971 VTA1 NPEPPS STK10 TKT PPP2R1B SAFB RPS28 SMG9 SGPL1 KARS1 PELO CDC27 CUL5 ITM2B EXOSC7 MAST4 CDK2 EEF2 FTSJ1 PPIP5K2 EDC4 MBOAT7 AK4 SMARCC2 MMP14 YBX1 MKNK1 SEC31A DYNC1LI1 OAT ATP13A3 FUS ADD1 TBK1 PLCG2 RAB1B HINT2 TPK1 STING1 ZC3H4 CBX5 KCTD10 ERBIN ERH TRIO HPR ITGB1 DDX39A TRIP6 ME2 HTRA2 NPC2 ARHGEF6 VAMP8 PPP2R5E ISCU SAFB2 ARMC1 ACTR1A UFC1 ATG4B CDK2AP1 ABHD14B AGPAT5 FKBP15 GXYLT1 KPNA1 ETFA ELF1 HMG20A UBP1 SYPL1 APP SEC22B PPM1B SHOC2 TXNL1 PARN ACAP1 COX5B RFC3 PSMB6 CHMP2A TIMCC MCM6 DHX38 ALDOC EPB41L3 LYZ PFAS SLC39A11 METTL26 ABCB8 RBM17 FUBP1 AGAP3 TYROBP SERPINB2 COLGALT1 CLEC3B DNAAF5 SERPINF2 SNAP23 PGAM1 RTCB SMNDC1 RAD50 RFC1 IL16 RWDD4 AFM BUB3 SKIC2 SERPIND1 ARHGAP18 PON2 ANXA1 ADRM1 CD33 SIPA1 NDC1 GDI1 SLC25A5 PGM2 BRD4 PITRM1 BUD31 CASP6 KIAA0930 FETUB COMMD10 UHRF1 LILRB2 SEPHS1 UBE2F THOC6 IRAK3 RPS19BP1 VPS33B CSTF2 GMPR2 MRPL16 RRBP1 PDIA5 ATP1B3 VPS28 HVCN1 TLE3 PTK2B COPS6 MRPS35 HCFC1 PGRMC2 TMX2 GSTK1 DDRGK1 RWDD1 RAB43 MPC2 NPM3 UBE2E1 HMGB3 COXFA4L3 TRIM47 SUPT16H ALDH7A1 C8B HDAC4 C1orf162 EIF2S1 POR PLG ARHGAP10 PYCARD RPS2 MNS1 DHX15 RPN1 AARS2 NOP56 ATP5PF EPS15 RAB2A RBP4 GNB1 TERF2 YWHAB VARS1 GTF2E1 GOLGB1 AGTRAP CISD1 ITGA6 RRM1 RNF214 ADAR UQCRC1 HCLS1 PSMC6 TXNDC17 BZW2 EPN1 ITSN1 C2 TAOK3 ZFYVE26 CHMP4A IK ETV3 CLCC1 PAG1 RBM27 APOA2 FDFT1 TACC1 CYP51A1 STRAP ADISSP PDCD6IP RPS27A ZFR RPS20 ARMC10 ARPC5L EPS8 ELAVL1 ERLIN1 KHSRP BLOC1S4 FGD5 AIMP2 PNN MFF ARHGEF10L UBA5 NDUFB10 RNF130 CFI RANBP1 NAT10 CDK5 SHTN1 KIFC1 DERL2 MTSS1 SMAD9 CDC37 PSMC5 CCDC6 SLC1A4 STRN4 MTREX DHRS7 RNMT KCMF1 STX3 GPI DHX30 MRPL2 PPP4R2 DYNLL1 ILF3 VIM TOLLIP SLC25A20 LRRFIP1 TPD52L2 GRWD1 CST3 GLIPR1 PES1 CBX3 SERPINA3 WDR7 POLD1 GABARAPL2 UGP2 RASAL3 SPR RHOG PRRT3 GALK1 PSME1 DCK DIS3 FSTL1 CCNY DDOST ASPH CD302 APOH SSR3 DR1 GALT LSM14B PPP4R3B MCTS1 PGM1 SLC9A6 RCN1 ZFYVE16 GPHRA GIT2 DHCR7 SEC16A MAPK13 RTN4 RENBP CASP7 SRR SCAMP3 NADK2 RBM26 PRKCSH OVCA2 CCT2 MAGOH SRRM2 SPNS1 LMBR1L TGFBI KIF11 FAHD1 SGTA PRPF19 EIF3C LAPTM5 DHFR TMEM263 EIF3J METAP2 PFKM GCSH PIK3R1 SLC17A1 SQLE LSS DHRS1 FNTB YTHDF2 CHRAC1 HPX PPP2R2A DDX23 NUP62 CTSB DPCD OXSM RAI14 C6orf120 SUCLG2 SERPINA1 CSTA CP SIRAL1 PTER PYM1 TOMM40 POGLUT3 STK17B GOLGA4 ACOX3 EWSR1 PPP1R9B MRPL9 MCOLN1 TRAPPC8 CD300A DSTN BCLAF1 L3HYPDH CCAR1 NOMO3 DIPK2A CPSF1 CD37 PSMB5 MAP4 CYRIA ITGAM PLEKHO2 DBI NDUFS2 CBFB TRRAP ME1 HACD3 AARS1 LPCAT2 DPYS EMILIN2 SELPLG ALDH1B1 PGRMC1 NAA10 FRMD4A ARMC6 ATP5ME ACOT8 HEATR6 UNC45A PIP5K1A NIBAN1 HIP1 ITIH1 HABP2 ANKFY1 CDC23 TCIRG1 PSMC3 MAT2B CKAP4 AP1S2 MMAA POLDIP3 LRCH1 CTDP1 STK4 SNX17 M6PR APEX1 ACSL3 MRPS17 DUSP12 VCAN RUVBL1 H1-3 EPB41L2 USP47 TUBG1 NAF1 RPS13 RPN2 FLYWCH2 PPM1F MRPL54 PCID2 NPLOC4 HNRNPA1 PRKDC TNS1 THYN1 MARCKS KRT33B LGMN CSNK1G1 SRBD1 ORM2 S100A4 CAP2 SH3GL1 PPP1R8 KDM1A STX6 AVEN RSF1 ANPEP SNRPA1 EHD1 STMN1 NDRG3 MIA3 LONP1 ITSN2 POLR2J GLRX CRABP2 SEPTIN4 PAPOLA CLASP1 MTA3 HEATR5B BST2 GNE LSM2 AP1G2 PREB SELENOT HUWE1 PPM1A H2AZ1 BTF3 RABEP1 AP5Z1 INPPL1 PDAP1 PF4 RPS14 CYP20A1 RHOT1 SEPTIN7 CD163 TMX4 CFB SDF4 IPO13 FASTKD4 CTTN ITGAL ETFDH EIPR1 SEC62 PRDX5 MFSD1 SH3PXD2B CPT2 TMED2 RER1 DNAJC2 COPG1 ATIC CMAS DENND1C SEC61G BCS1L BROX NCOA5 ILF2 FSCN1
Column: Table_6.xlsx-SARS-CoV-2_D3_vs_Mock_D3-Gene_Names
Caption: change ≥ 2, on days 1, 3, and 5, respectively, after viral challenge ( **Supplementary File 6**)  Click here for additional data file

Paper: PMC8521106 (part 1 of 2)
